Paper: PMC6312255
Gene lists read by software from the paper's tables and supplementary files (Rummagene). Names were converted to human gene symbols, whatever the organism studied; row order is not kept.

Column: pone.0209626.s005.xlsx-combValues-Unnamed_1
Caption: The full list of transcript/protein pairs identified using the integrative approach is collected in **S4 File**  Integrative approach deregulated transcript-protein pairs.(XLSX)  Click here for additional data file
Genes (389): A2M, AAAS, AAMDC, ABAT, ACADM, ACAT1, ACE, ACOT1, ACOT13, ACP1, ACSL1, ACTG1, ADCY6, ADGRB3, ADH5, AIFM1, AKR1A1, AKR1B1, ALDH2, ALDH5A1, ALDH7A1, ALDH9A1, ALDOC, ANK3, ANXA1, ANXA2, ANXA4, ANXA5, ANXA6, ANXA7, AP2M1, APOL4, APOOL, AQP1, ARF3, ARF4, ARHGDIB, ARL6IP5, ARPC3, ASPN, ATAD1, ATAD3A, ATP5F1A, ATP5F1B, ATP5ME, ATP5MG, ATP5PB, ATP6V1A, ATPAF2, AZGP1, B2M, BAG3, BCAT2, BCKDHA, BCS1L, BFSP1, BTBD8, C1QBP, CALM2, CALU, CANX, CAP1, CAPN2, CAPZA2, CAT, CAVIN1, CAVIN2, CCT2, CCT7, CCT8, CD36, CD93, CES1, CFL1, CKMT2, CLIC1, CLIC4, CLU, CMA1, CMPK1, CNDP2, COL15A1, COQ5, COX20, COX4I1, COX5A, COX5B, COX6C, COX7A1, CPA3, CRAT, CRYAB, CRYZ, CS, CTNNB1, CUTA, CYB5A, CYCS, DARS1, DBT, DCN, DDX1, DECR1, DLAT, DLD, DLST, DPT, DPYSL2, DPYSL3, DSTN, ECH1, ECHS1, ECI1, ECI2, EEF1A1, EEF1B2, EFEMP1, EHD2, EIF3C, EIF4A2, EIF4H, ENO1, ERAP1, ERP29, ETFA, FABP3, FABP4, FABP5, FAHD1, FAHD2A, FAM162A, FECH, FMOD, FNDC3A, FNTA, GANAB, GAPDH, GCSH, GLO1, GLRX, GLRX5, GLUD1, GNB1, GNB2, GOT1, GOT2, GRIN2A, GRPEL1, GSTO1, GSTP1, GYG1, H3-3B, HADHA, HADHB, HBD, HIBADH, HLA-B, HNRNPA3, HNRNPAB, HNRNPH1, HNRNPK, HPRT1, HSD17B4, HSDL2, HSP90AB1, HSP90B1, HSPA5, HSPA8, HSPA9, HSPD1, HSPE1, HSPG2, IDH3A, IMMT, ITGA6, ITGB1, JUP, KBTBD3, KPNA2, L1TD1, LACTB, LAMB1, LAMC1, LAMP2, LAP3, LDHA, LDHB, LGALS1, LGALS3, LRPPRC, LRRK1, LUM, MAML2, MDH1, ME2, MEMO1, MFAP4, MFAP5, MIX23, MMP14, MMUT, MPI, MRPS23, MRPS28, MSN, MTAP, MTX2, MYL4, MYL6, MYL7, NACA, NCAM1, NDUFA3, NDUFA8, NDUFA9, NDUFAF6, NDUFB3, NDUFB5, NDUFB9, NDUFC2, NDUFS1, NDUFS3, NDUFS4, NDUFV1, NDUFV2, NEK11, NHLRC2, NID1, NIPSNAP1, NIPSNAP3A, NIPSNAP3B, NMT1, NPPA, NR1H2, NUBPL, OGDH, OGN, OLA1, ORM1, OTUB1, P4HTM, PAFAH1B1, PARK7, PCBD2, PCCA, PCCB, PCDH11X, PCMT1, PCYOX1, PDHA1, PDHB, PDHX, PDIA3, PFDN5, PGAM1, PGAM2, PGK1, PGM1, PLEC, PLIN1, PPA1, PPIA, PPIF, PPP2CB, PPP4R4, PRDX1, PRDX2, PRDX3, PRDX6, PRKAR1A, PSMA4, PSMA5, PSMA6, PSMB5, PSMB6, PSMC6, PTGR3, PTPN11, PYGM, QDPR, RAB11A, RAB2A, RAB5A, RACK1, RAP1B, RBBP7, RHOA, RNH1, RPL11, RPL12, RPL13A, RPL14, RPL17-C18orf32, RPL22, RPL23, RPL26, RPL27, RPL27A, RPL30, RPL35, RPL4, RPL5, RPL7, RPL8, RPL9, RPLP2, RPN1, RPS12, RPS13, RPS18, RPS20, RPS24, RPS25, RPS26, RPS27A, RPS28, RPS3, RPS3A, RPS4X, RPS6, RPS8, RXRA, S100A10, S100A11, S100A13, SDHA, SDHD, SELENBP1, SEPTIN2, SERPINF2, SERPINH1, SET, SGK1, SHC2, SLC25A12, SLC25A3, SLC67A2, SNPH, SNRPG, SOD1, SPAST, ST13, STIMATE, STOM, SUCLG1, SUCLG2, SUOX, SYNCRIP, TAGLN, TAGLN2, TCF20, TCP1, THBS4, TIAM2, TMED10, TNNI1, TNNT3, TOM1, TOMM22, TPI1, TPM4, TUBA1B, TUBA8, TUBB4B, TUBGCP3, TXN, TXN2, UBE2N, UBE2V1, UGP2, UQCR10, UQCRB, UQCRC1, UQCRC2, UQCRQ, USP14, VAPA, VCAN, VCP, VDAC1, VDAC3, VIM, WARS1, YWHAB, YWHAE, YWHAZ, ZNF10, ZNF318, ZYX

Column: pone.0209626.s002.xlsx-doseReg-Unnamed_1
Caption: proteins along with the factors that constitute their respective models is available in the **S1 File**  Dose-only and age-only dependent proteins with the regression coefficient p-values.(XLSX)  Click here for additional data file
Genes (530): AAAS, ABAT, ABHD10, ABLIM1, ACAA1, ACAA2, ACADM, ACADVL, ACAT1, ACO1, ACP1, ACSL1, ACTA1, ACTG1, ACTN4, ADH1C, ADIPOQ, AGL, AHCY, AHSG, AK1, AK3, AK4, AKR1A1, AKR7A2, ALAD, ALB, ALDH2, ALDH4A1, ALDOA, ANK3, ANXA1, ANXA11, ANXA4, ANXA5, ANXA6, ANXA7, APEH, APOE, APOL4, APOOL, ARF3, ARF4, ARHGAP1, ARHGAP11A, ARHGAP21, ARHGDIA, ARHGDIB, ARL1, ARPC4-TTLL3, ASAH1, ASMTL, ASPN, ATAD1, ATIC, ATP2A2, ATP5F1A, ATP5F1B, ATP5F1C, ATP5F1D, ATP5MG, ATP5MJ, ATP5MK, ATP5PB, AZGP1, B2M, B3GNT2, BAG3, BCS1L, BFSP1, BGN, BLVRB, BSG, C1QBP, CA1, CA2, CALD1, CALM2, CALR, CAMK2B, CAMK2D, CANX, CAP1, CAPN1, CAPN13, CAPZB, CAT, CAV1, CAVIN1, CAVIN2, CAVIN4, CCDC141, CCNB3, CCT3, CCT7, CD36, CD93, CDH2, CES2, CFB, CHCHD3, CHTF18, CISD1, CLIC1, CLIC4, CMBL, CNDP2, COA3, COPS7A, COQ3, COQ7, COQ8A, COQ9, COX20, COX5B, COX6B1, COX7A1, COXFA4, CP, CPLANE1, CPT2, CRAMP1, CRAT, CREB5, CRYAB, CRYM, CS, CTNNA3, CTNNB1, CTSD, CTTN, CUL5, CYB5R1, CYC1, DBT, DCN, DCXR, DDAH2, DGLUCY, DLAT, DLD, DNAJB4, DNAJC6, DPP10, DPT, DPYSL2, DPYSL3, DSP, DSTN, DTNA, DUSP3, DYNLRB2, ECH1, ECI2, EEF1A2, EEF1B2, EEF1G, EEF2, EIF2B5, EIF4A2, EIF4H, EIF5A, EIF6, ENO1, EPDR1, ERAP1, ESRRA, ETFA, ETFB, FAHD1, FECH, FGG, FHL1, FIRRM, FLNA, FLNC, FNDC3A, FNTA, FTH1, FTL, GANAB, GATD3, GBE1, GC, GCSH, GDI2, GLRX, GLRX5, GLUD1, GNAI2, GNB1, GNB2, GOT2, GPNMB, GPX4, GRHPR, GRIN2A, GRPEL1, GSN, GSTK1, GSTM3, GSTO1, H2AC20, H4C8, HAGH, HAL, HBA2, HBB, HBD, HIBCH, HINT2, HLA-B, HMGB1, HMGB2, HNRNPA1L2, HNRNPA2B1, HNRNPA3, HNRNPAB, HNRNPD, HNRNPDL, HNRNPH1, HNRNPK, HPRT1, HPX, HSD17B4, HSD17B8, HSDL2, HSP90AB1, HSP90B1, HSPA5, HSPA8, HSPB2, HSPB6, HSPB7, HSPG2, IARS2, IDH3A, IDH3B, IMMT, ISOC2, ITGA6, ITGA7, ITGAD, ITGB1, ITIH2, IVD, JUP, KBTBD3, KNG1, KPNA4, KRT14, KRT6A, KRT77, L2HGDH, LACTB, LAMB1, LAMB2, LAMC1, LANCL1, LAP3, LDHD, LGALS1, LGALS3BP, LMF1, LMOD2, LONP1, LOXL1, LPP, LRPPRC, LRRC37B, LRRFIP1, LUM, LUZP1, LYZ, MACROD1, MAP2, MAP3K20, MCCC1, MCCC2, ME1, ME2, MEMO1, MFAP4, MFAP5, MIF, MLYCD, MMUT, MRPS5, MSN, MT-ND2, MTX2, MUC19, MYH9, MYL12A, MYL6, MYL7, MYO1C, MYOM3, NACA, NAGK, NAP1L5, NAXE, NDUFA11, NDUFA13, NDUFA3, NDUFA7, NDUFAB1, NDUFB11, NDUFB4, NDUFB5, NDUFB8, NDUFS2, NECAB3, NFS1, NIBAN1, NID1, NID2, NIPSNAP1, NIPSNAP3A, NIPSNAP3B, NME1-NME2, NMT1, NNT, NPEPPS, NUBPL, NUCLEOLIN, NUTF2, OBSCN, OGN, OLA1, OLAH, OPA3, OR2C1, OTUB1, OXCT1, P4HTM, PAFAH1B1, PALMD, PARK7, PARVA, PAX6, PCBD2, PCBP1, PCCA, PCCB, PCMT1, PDHA1, PDHX, PDIA3, PDIA6, PDLIM1, PDLIM5, PEBP1, PFKM, PGAM1, PGM5, PHB1, PHB2, PITRM1, PKD2, PKM, PKP2, PLEC, PLG, PNKD, POTEF, PPP2CB, PPP2R1A, PPP4R4, PRDX3, PRELP, PRKACA, PRKAR1A, PRKCSH, PSMA6, PSMA7, PSMB3, PSMB5, PSMB6, PSMC1, PSMC3, PSMC4, PSMC5, PSMC6, PTGDS, PTGES2, PTGR2, PTGR3, PTPN11, PTPRH, PYGB, PYGM, QDPR, RAB10, RAB1B, RAB5A, RACK1, RAI2, RAP1B, RBBP7, RDH13, RHNO1, RIDA, RNH1, RPL10, RPL11, RPL13A, RPL14, RPL18, RPL26, RPL27, RPL36, RPL4, RPL5, RPL7, RPL7A, RPL9, RPLP0, RPLP2, RPN1, RPS12, RPS13, RPS16, RPS18, RPS19, RPS2, RPS20, RPS24, RPS26, RPS27A, RPS28, RPS3, RPS4X, RPS6, RPS7, RXRA, RYR2, S100A1, S100A11, S100A13, S100A8, S100A9, SAA1, SAMM50, SCFD1, SDHA, SDHD, SEC31A, SERBP1, SERPINA1, SERPINB1, SERPINC1, SET, SH3BGR, SIRT5, SLC12A3, SLC25A12, SLC25A3, SLC25A4, SLMAP, SMTN, SORBS2, SPARCL1, SPR, SPTAN1, SPTBN1, STOML2, STRBP, SUCLA2, SUCLG1, SUOX, SYNCRIP, SYNPO, SYNPO2, SYNPO2L, TAGLN, TAGLN2, TCF20, TF, TGFBI, TGM2, THBS4, TIMM13, TIMM44, TJP2, TKT, TMEM65, TMLHE, TOB1, TOM1L2, TOMM22, TPM2, TRAT1, TRIM33, TSFM, TST, TTN, TTR, TUBA1B, TUBA4A, TUBA8, TUBB, TUBB4B, TUBGCP3, TXN2, UBA1, UBE2N, UBE2V1, UCHL3, UGP2, UNC45B, UQCRH, USF3, USP14, USP9X, VAPA, VCP, VDAC1, VDAC2, VDAC3, VIM, WDR1, WIPI1, XIRP1, XIRP2, YWHAB, YWHAQ, ZFHX2, ZNF628, ZYG11A

Column: pone.0209626.s002.xlsx-ageReg-Unnamed_1
Genes (210): AAMDC, ABHD17A, ABL2, ACOT1, ACOT9, ACTR1A, ADGRB3, ADGRF3, ADSS1, AGT, AHNAK, ALDH6A1, ALDH7A1, AP2M1, APBB2, APOA1, APOBEC2, ATP5F1E, ATP5ME, ATP5MF, ATP5PD, ATP5PF, ATP5PO, ATP6V1A, BCKDHA, BTBD8, CAP2, CAPN11, CAPN3, CDC37, CELF4, CFAP46, CHCHD7, CHORDC1, CKB, CKM, CMA1, COL15A1, COPB2, COQ5, COQ6, COX5A, COX6C, COX7A2L, CRIP2, CUTA, CYB5A, CYCS, DAG1, DARS2, DDTL, DMRT1, DNAJB6, DYNLL2, ECHS1, EHD1, EHD2, EIF3C, EP300, ERP29, FABP4, FAF1, FAHD2A, FAM162A, FDX1, FGA, FGB, FHIT, FHL2, FIS1, GFM2, GRB2, H1-0, HADH, HAPLN1, HBG2, HEBP1, HIGD2B, HNRNPC, HP, HPF1, HRC, HSP90AA1, HSPA1B, HSPE1, IDH3G, IMMT, ITGA2, KGD4, KIAA1210, KPNA3, KPRP, L1TD1, LAMA5, LAMP2, LDHB, LETM1, LIMS1, LIMS2, LMNB2, LRRC47, LYPLAL1, LYRM4, MACROH2A1, MAOB, MB, MCEE, MCFD2, MECR, MED13, MEGF8, MIX23, MLIP, MMP14, MPI, MRPS21, MSH5, MSRB2, MT-ND1, MYZAP, NDUFA12, NDUFA2, NDUFA6, NDUFA8, NDUFA9, NDUFAF6, NDUFB10, NDUFB3, NDUFB6, NDUFB7, NDUFC2, NDUFS1, NDUFS4, NDUFS6, NDUFV2, NEK11, NLRX1, NPPA, NRXN3, PACSIN3, PCSK6, PCYOX1, PFDN4, PMPCB, PPA1, PPM1E, PPP1CC, PRMT5, PRXL2A, PSMA1, PSMD3, RBMS3, RDX, REXO2, RIMS1, RPL11, RPL29, RPS17, RPS25, RPS3A, RSU1, RTCB, RTRAF, S100A7, SCAMP2, SELENBP1, SERPINF2, SHB, SIAE, SLC25A5, SLC67A2, SLC8A1, SLIRP, SMG7, SNRPD1, SNRPD2, SOX2, SPOCD1, SRL, ST13, STIP1, SUPT20H, TCF7L1, TFAM, TIMM21, TINAGL1, TMEM126A, TMOD1, TNKS2, TNNI3, TNNT2, TNS1, TOM1, TOM1L1, TOMM70, TPT1, TRAF1, UBE2L3, UQCC2, UQCR10, UQCRB, UQCRFS1, WARS1, WDR36, XPO1, XRCC5, XYLT1, YBX1, ZNF304, ZYX

Column: pone.0209626.s004.xlsx-DEG-Supplementary_Table_S3_-_Integrative_Multiomics_Study_for_Validation_Of_Mechanisms_in_Radiation-Induced_Ischemic_Heart_Disease
Caption: expressed genes and deregulated proteins along with the corresponding p-values are compiled in the **S3 File**  Genes and proteins deregulated by high radiation dose.(XLSX)  Click here for additional data file
Genes (1732): A2M, ABAT, ABCA1, ABCA7, ABCC5, ABRA, ABRAXAS1, ACACB, ACADM, ACADSB, ACAT1, ACE, ACER2, ACIN1, ACOT2, ACSM1, ACTA2, ACTL6A, ACTN1, ACTR10, ACTR2, ACTR3, ACTR6, ACVR2A, ADAM12, ADAM15, ADAM19, ADAMTS1, ADAMTS2, ADAMTS4, ADAMTS6, ADAMTS9, ADAT1, ADCY1, ADCY6, ADGRD1, ADGRF5, ADGRG7, ADGRL4, ADH5, ADIPOR2, ADM, AGPS, AGTR2, AHI1, AHNAK2, AIDA, AK9, AKAP13, AKAP17A, AKAP9, AKR1C3, ALDH1A1, ALDH1A2, ALDH7A1, ALDH9A1, ALDOB, ALG6, ALG8, ALMS1, ALOX5, ALPK3, AMOTL1, ANK3, ANKFN1, ANKRD18A, ANKRD20A1, ANKRD26, ANKRD33B, ANKRD36, ANKRD36B, ANKZF1, ANO1, ANOS1, ANP32A, ANXA1, ANXA2, ANXA3, ANXA4, ANXA5, ANXA8L1, AOAH, APBB1IP, API5, APLNR, APOL1, APOOL, APPBP2, AQP1, AREG, ARF3, ARF4, ARGLU1, ARHGAP11B, ARHGAP21, ARHGAP22, ARHGAP24, ARHGAP26, ARHGAP30, ARHGAP32, ARHGAP9, ARHGDIB, ARHGDIG, ARHGEF1, ARHGEF10, ARHGEF33, ARID3B, ARID4A, ARID5B, ARK2N, ARL13B, ARL15, ARL6IP1, ARL6IP5, ARMC2, ARPC2, ARPC3, ARPC5, ARSK, ASPN, ASXL3, ATAD2, ATAD2B, ATAD3A, ATAD3B, ATG10, ATG3, ATL3, ATN1, ATP1B2, ATP5IF1, ATP6AP2, ATP6V0E1, ATP6V1A, ATP6V1C2, ATP6V1E1, ATRX, ATXN2, ATXN7, ATXN7L3B, AVPR2, AZIN1, B2M, B3GNT4, BAZ2B, BBS10, BCAS2, BCAS4, BCKDHA, BCLAF1, BCLAF3, BDP1, BEX3, BICD1, BICDL1, BIN2, BKGD, BLK, BLMH, BMAL1, BMP1, BMP2K, BMP8A, BMS1, BMX, BNIP2, BOD1L1, BORCS7, BPNT1, BPTF, BRD2, BRD8, BRD9, BRSK1, BST2, BTBD8, BZW1, C11orf96, C14orf119, C19orf44, C1GALT1C1, C1QTNF9, C1QTNF9B, C1orf174, C1orf54, C2orf15, C6, C6orf163, C7, C7orf25, CA4, CA8, CACNA1C, CACNA1H, CALD1, CALHM5, CALM1, CALM2, CALM3, CALU, CAMK1D, CANX, CAP1, CAPN3, CAPRIN2, CAPZA2, CARD11, CASD1, CASP8AP2, CAV1, CAVIN2, CBFA2T2, CBLB, CBS, CCAR1, CCDC136, CCDC14, CCDC141, CCDC144A, CCDC146, CCDC15, CCDC152, CCDC171, CCDC18, CCDC180, CCDC183, CCDC186, CCDC191, CCDC39, CCDC40, CCDC57, CCDC66, CCDC80, CCDC82, CCDC88B, CCDC9, CCDC93, CCL11, CCN1, CCN2, CCNL1, CCNL2, CCNT2, CCNYL1, CCSER1, CCT2, CCT8, CD163, CD164, CD200, CD300LG, CD302, CD36, CD38, CD46, CD47, CD59, CD74, CD79B, CD82, CD9, CD93, CD96, CDC123, CDC23, CDC25B, CDC42, CDC50A, CDC73, CDCA2, CDH5, CDK1, CDK10, CDK11A, CDK11B, CDK12, CDK14, CDK17, CDK5RAP2, CDK5RAP3, CDKN1C, CDRT4, CDSN, CDYL, CEBPZOS, CECR2, CEMIP, CENPT, CEP112, CEP126, CEP128, CEP152, CEP162, CEP164, CEP170, CEP250, CEP290, CEP295, CEP350, CEP41, CEP63, CEP83, CEP95, CEPT1, CES1, CETN2, CFAP44, CFAP58, CFAP61, CFDP1, CFL1, CFLAR, CHD2, CHD6, CHD9, CHKB, CHMP3, CHRDL1, CHRDL2, CIBAR1, CIDEC, CILP, CIMIP2A, CIZ1, CKMT1B, CLASRP, CLEC14A, CLEC16A, CLEC2B, CLEC3B, CLEC4M, CLIC2, CLIP2, CLK2, CLK3, CLP1, CLU, CMPK1, CMYA5, CNIH4, CNN3, CNNM2, CNOT3, CNTLN, CNTNAP2, CNTNAP3, CNTRL, COL10A1, COL15A1, COL24A1, COL4A4, COL5A1, COL5A3, COLEC11, COLEC12, COPA, COPB2, COPS7B, COPZ1, COX4I2, COX6A1, COX6C, COXFA4L2, CPA3, CPAP, CPD, CPE, CPNE3, CPNE8, CR1, CRACDL, CREBRF, CRIM1, CRIP1, CRISPLD1, CROCC, CRTC1, CRYZ, CSE1L, CSNK1E, CSNK1G2, CSPP1, CSRNP3, CTHRC1, CTIF, CTNNA3, CTNNB1, CTSH, CTSK, CTSO, CTSS, CTTNBP2, CWC25, CXCL2, CYB5D1, CYBRD1, CYCS, CYP2D6, CYP4B1, CYRIA, CYSLTR2, CYTH2, CYTH4, CYYR1, CZIB, DAD1, DAZAP2, DCAF16, DCN, DCTN6, DDB2, DDHD1, DDIT4, DDRGK1, DDX1, DDX10, DDX11, DDX27, DDX39B, DDX46, DDX5, DDX55, DDX6, DECR1, DEGS1, DENND11, DENND6A, DGCR8, DHRS7, DHX15, DHX34, DHX38, DIABLO, DIAPH2, DIDO1, DIS3L2, DKK2, DLD, DLK1, DMBT1, DMD, DMPK, DMTF1, DMWD, DNAH1, DNAJA2, DNAJB11, DNM1, DOCK2, DOCK3, DOCK5, DOCK8, DOT1L, DPF3, DPT, DRAM1, DRC4, DRICH1, DSC1, DSEL, DST, DSTN, DUOX2, DUSP1, DXO, DYNC2I1, DYNLL1, DYNLRB1, DYNLT3, DYNLT5, DZIP1L, ECI2, ECM2, ECRG4, ECSCR, EEA1, EEF1A1, EFCAB14, EFHB, EFNA1, EGR1, EGR2, EGR3, EHBP1L1, EHD2, EHMT1, EID1, EIF3C, EIF3CL, EIF3E, EIF4A1, EIF4A2, EIF4G2, ELOVL2, ELOVL5, ELP3, EMCN, EMILIN2, EMP1, EMP2, EMP3, EMSY, ENG, ENOX1, ENPP2, ENY2, EP400, EPAS1, EPCAM, EPHA6, EPHB4, EPHX1, EPS8L2, ERAP1, ERC1, ERCC5, ERH, ERICH1, ERICH3, ERLEC1, ERLIN1, ERLIN2, ERV3-1, ERVFRD-1, ESAM, ESCO1, ETFA, EVC, EVC2, EXOC4, EXOC6B, EYA4, F11R, F13A1, F2R, F5, FABP4, FABP5, FAH, FAM120B, FAM149A, FAM156A, FAM156B, FAM184A, FAM193A, FAM20C, FAM32A, FAM50A, FARP2, FBLN1, FBLN5, FBXL2, FCF1, FDPS, FGD3, FGF10, FGF2, FILIP1, FLACC1, FLCN, FLG2, FLT1, FMC1-LUC7L2, FMN1, FMNL2, FMO2, FMO3, FMOD, FNBP4, FNDC1, FOS, FOSB, FOXC2, FOXL1, FOXP2, FRMD4A, FRZB, FUCA2, FYB1, FZD4, FZD6, G3BP2, GAB2, GABARAPL2, GABBR1, GABPB2, GABRR2, GALNS, GAREM1, GBP4, GCH1, GDE1, GDF9, GDI2, GDPGP1, GFPT2, GGA1, GGA3, GIMAP1-GIMAP5, GIMAP4, GIMAP5, GIMAP6, GIMAP7, GINM1, GJA5, GLIPR2, GLIS2, GLP2R, GLRX, GM2A, GMFB, GMFG, GNG11, GNPDA1, GNPDA2, GNS, GOLGA1, GOLGA4, GOLGA6A, GOLGA6L10, GOLGA6L4, GOLGA6L9, GOLGA8A, GOLGA8B, GOLGA8H, GOLGA8J, GOLGA8K, GOLGA8M, GOLGA8N, GOLGA8O, GOLGA8Q, GOLGA8R, GOLGB1, GON4L, GPATCH2, GPC3, GPC4, GPIHBP1, GPR107, GRAP, GRHL1, GRIPAP1, GRPEL1, GSDMB, GSPT2, GSTM1, GSTM5, GSTT1, GTF2IRD2, GTF2IRD2B, GUF1, H2AC20, H2BC11, H2BC12, H3-3A, H3-3B, H4C11, H4C12, HACD3, HAT1, HAVCR1, HBD, HELB, HERC5, HIKESHI, HLA-A, HLA-B, HLA-C, HLA-DMA, HLA-DMB, HLA-DPA1, HLA-DPB1, HLA-DQA2, HLA-DRA, HLA-DRB1, HLA-DRB4, HLA-DRB5, HLA-E, HLA-G, HMGN2, HNMT, HNRNPA3, HNRNPH2, HNRNPK, HOOK2, HP1BP3, HPS6, HRNR, HSBP1, HSD11B1, HSD17B11, HSD17B12, HSPA13, HSPA8, HSPA9, HSPE1, HSPE1-MOB4, HYAL2, HYDIN, HYI, ICAM2, ICOSLG, ID3, IDO1, IER3IP1, IFI16, IFI27, IFI30, IFI44L, IFI6, IFIT1, IFIT2, IFIT3, IFIT5, IFITM1, IFITM2, IFITM3, IFNA4, IFNAR1, IFNGR1, IFRD1, IGF2, IGF2BP2, IGSF10, IKBKG, IL13RA1, IL33, IL7R, IL9R, INF2, INMT, INS-IGF2, INSR, INSRR, INSYN2A, INTS11, INTS14, IQCE, IRAK3, ISG15, ISLR2, ISOC1, ITGA6, ITGA8, ITGAL, ITGAM, ITGB1, ITGB2, ITIH5, ITM2A, ITM2B, ITPA, ITPR3, ITSN2, IWS1, JAKMIP1, JAM2, JKAMP, JUNB, KALRN, KAT2A, KAT6B, KATNIP, KCNJ2, KCTD10, KDELR2, KDM6B, KDR, KDSR, KIAA0586, KIAA0753, KIAA1217, KIAA1328, KIF21A, KIF21B, KIF27, KIF3A, KIF5C, KIR3DS1, KIT, KIZ, KLC1, KLF10, KLHL6, KMT2B, KRABD2, KRABD4, KRI1, KRT14, KRTAP4-5, KRTAP5-1, KSR1, LAMP2, LAP3, LAPTM4A, LARP1B, LAS1L, LBR, LDB2, LENG8, LEPR, LEPROT, LEPROTL1, LETM2, LFNG, LGALS1, LGALS3, LGALS9, LGALSL, LHB, LHFPL6, LIFR, LIG1, LILRA1, LILRB1, LILRB2, LILRB4, LILRB5, LIPA, LIX1L, LMBRD1, LMO7, LMOD3, LOC102724594, LPAR6, LPCAT2, LRCH4, LRP2, LRPPRC, LRRC1, LRRC14B, LRRC27, LRRC37B, LRRC7, LRRFIP1, LRRFIP2, LRRK1, LRRN3, LRRTM2, LRRTM3, LUC7L, LUC7L2, LUC7L3, LUM, LY6E, LY75-CD302, LYSET, LZIC, MACF1, MAD1L1, MAF, MAFK, MAGED2, MAGOH, MAGT1, MAK16, MALL, MAML2, MAML3, MAN2B1, MANSC1, MAP7, MAPK13, MAPK8IP3, MAPT, MDC1, MDH1, MED20, MEFV, MEIS2, MEST, MET, MFAP4, MFAP5, MFSD1, MFSD8, MGLL, MGP, MGST2, MINDY3, MINK1, MIPOL1, MKI67, MLIP, MLXIP, MME, MMP9, MMRN2, MNT, MOB1A, MOB4, MOCS2, MORN2, MOXD1, MPDU1, MPHOSPH8, MRPL13, MRPL17, MRPL22, MRPL30, MRPL47, MRPS18A, MRPS18B, MRPS18C, MRPS22, MRPS23, MRPS28, MRPS5, MS4A14, MSMO1, MSR1, MTERF4, MTHFD2, MUC20, MUC6, MX1, MXRA5, MYDGF, MYH3, MYH7B, MYL12B, MYL4, MYO18B, MYO1F, MYO1G, MYO5A, MYO9B, MYOC, NAIP, NAV2, NBPF10, NBPF11, NBPF12, NBPF14, NBPF15, NBPF20, NBPF3, NBPF9, NCBP3, NCF4, NCK2, NCKAP1L, NCKAP5, NCOR1, NCOR2, NCR3, NCSTN, NDC1, NDE1, NDNF, NDRG1, NDST4, NDUFS1, NDUFS4, NDUFV3, NEBL, NEDD8, NEFM, NEK10, NFASC, NFAT5, NFIL3, NFKB1, NFKBIZ, NIN, NINL, NIPAL2, NIPAL4, NIPSNAP3A, NIPSNAP3B, NISCH, NKTR, NLRP12, NLRP3, NMI, NMRK2, NOL11, NOL12, NOL3, NOL7, NOL8, NOM1, NOP14, NOP2, NPAS2, NPC1, NPC2, NPIPA1, NPIPA2, NPIPA3, NPIPA5, NPIPA7, NPIPA8, NPIPB11, NPIPB13, NPIPB15, NPIPB4, NPIPB5, NPM1, NR1D2, NR2C1, NR4A1, NR4A2, NR4A3, NRAS, NRBP2, NRM, NSRP1, NT5E, NTAN1, NTRK1, NTRK2, NUP155, NUP54, OAS2, OAT, ODF2, OGA, OGN, OLFML1, OLFML3, OMD, OMG, OR2T5, OR7A10, ORM1, OSBPL3, OSCAR, OSTC, OSTF1, OTUD3, P2RY14, P2RY8, P4HTM, PABPC1, PABPC1L, PADI4, PAGR1, PAICS, PALLD, PALM2AKAP2, PANK4, PAPPA, PAPSS2, PARD3, PARD3B, PARL, PAX8, PAXBP1, PCDH11X, PCDH11Y, PCDH12, PCDH15, PCDHB2, PCDHGA3, PCDHGB2, PCED1A, PCF11, PCM1, PCNA, PCNT, PCYOX1, PDE3A, PDE3B, PDGFRL, PDHB, PDIA3, PDZD4, PDZK1, PER2, PER3, PERM1, PET100, PEX7, PFDN1, PFDN6, PFKFB2, PFKFB3, PGGHG, PGK1, PGRMC1, PHC3, PHF14, PHF21A, PHF3, PHF5A, PHF8, PHIP, PHLDB2, PHRF1, PHYKPL, PI16, PIBF1, PICALM, PIGK, PIGN, PIGW, PIK3CD, PIK3R3, PIN4, PKD2, PKHD1L1, PLAU, PLCB2, PLCB3, PLCE1, PLCXD1, PLEK, PLEKHA5, PLEKHA7, PLIN1, PLPP1, PLRG1, PLS3, PLTP, PLXNA3, PM20D1, PNISR, PNN, PNPT1, POF1B, POLB, POLE, POLR2G, POLR2H, POLR3D, POP1, POU5F1, PPA1, PPAN, PPAN-P2RY11, PPARGC1A, PPIA, PPIB, PPIC, PPIP5K1, PPM1J, PPP1CB, PPP1R12C, PPP1R9A, PPP2CA, PPP3R1, PPP6C, PPP6R2, PPT1, PRAM1, PRCP, PRDM15, PRDM16, PRDM2, PRDM8, PRDX1, PRH1, PRH2, PRKAA2, PRKCH, PRKCZ, PRKRIP1, PRNP, PROS1, PRP4K, PRPF18, PRPF3, PRPF38B, PRPS1, PRPSAP2, PRR14L, PRR29, PRRC2C, PRRT2, PRSS23, PRSS53, PSD3, PSEN1, PSG8, PSMA1, PSMA2, PSMA3, PSMA4, PSMB1, PSMB2, PSMB4, PSMB8, PSMB9, PSMC6, PSMD1, PSMD14, PSME1, PSME2, PSME3IP1, PSPC1, PTDSS2, PTGES3, PTMA, PTN, PTPDC1, PTPN6, PTPRB, PTPRC, PTPRE, PTPRF, PTPRH, PTRH2, PUM3, PYHIN1, QKI, QPCT, RAB11A, RAB14, RAB18, RAB1A, RAB2A, RAB5A, RAB6A, RAB8B, RABGAP1L, RABL2A, RABL2B, RABL3, RAC1, RAD50, RAD52, RALGAPA2, RAMP2, RAP1B, RAPGEF4, RASA3, RASA4, RASA4B, RBBP6, RBBP7, RBM14-RBM4, RBM15, RBM19, RBM25, RBM26, RBM28, RBM33, RBM39, RBM4, RBM47, RBM4B, RBM6, RBMS2, RBP1, RBP7, RECK, RECQL, REV3L, RGCC, RGL3, RGPD1, RGPD2, RGPD3, RGPD4, RGS11, RGS5, RHOA, RIPOR2, RNASE1, RNASEK, RNF13, RNF148, RNF170, RNF213, RNF40, RNF5, RNPC3, ROBO2, ROBO4, RPA2, RPA4, RPE, RPGRIP1L, RPL21, RPL22, RPL23, RPL30, RPL34, RPL35A, RPL36AL, RPL37, RPL37A, RPL38, RPL9, RPP30, RPS13, RPS15A, RPS18, RPS23, RPS28, RPS29, RPS3A, RPS4X, RPS6, RRAD, RRAGA, RRAGC, RRBP1, RSAD2, RSRC1, RSRC2, RTEL1, RTN4, RUFY3, RUNX1, RUNX2, RYK, S100A11, S100A4, S1PR1, SAA1, SAFB, SAFB2, SAMHD1, SAR1B, SCAF11, SCAPER, SCGN, SCN2A, SCN4A, SCN7A, SCYL2, SDC2, SDCBP, SDCCAG8, SDHC, SDHD, SEC11C, SEC14L5, SEC61A2, SEL1L, SELENOF, SELENOK, SELENOP, SEMA3G, SEMA4A, SEPTIN7, SEPTIN8, SERINC1, SERINC3, SERPING1, SERPINH1, SERPINI1, SETBP1, SETD5, SFPQ, SFSWAP, SFT2D2, SGCE, SH3BGRL, SH3PXD2A, SHC2, SHFL, SHISA6, SHOC1, SHPRH, SHTN1, SIDT2, SIMC1, SIN3B, SIPA1L3, SIRAL2, SKA2, SKIC8, SKP1, SLC10A6, SLC14A1, SLC16A4, SLC17A5, SLC25A17, SLC26A4, SLC30A6, SLC30A7, SLC35A1, SLC35D1, SLC35D4, SLC36A1, SLC38A2, SLC38A4, SLC44A1, SLC46A3, SLC47A1, SLC66A3, SLC7A2, SLCO5A1, SLK, SLTM, SLX4, SMARCA4, SMC1A, SMC5, SMG6, SMPDL3A, SMYD2, SNAI2, SNRNP70, SNRPB, SNRPB2, SNRPC, SNRPD1, SNRPD3, SNRPF, SNRPG, SNTG2, SNX22, SNX29, SOAT1, SOD1, SORL1, SOX17, SOX6, SP140, SPARC, SPATA31A1, SPATA31A6, SPATA31A7, SPATA33, SPDYA, SPDYE2, SPDYE5, SPECC1L, SPEN, SPICE1, SPIDR, SPIN2A, SPIN2B, SPOCK2, SPTA1, SRCAP, SREK1, SRGAP2C, SRGN, SRP14, SRP9, SRPK3, SRRM1, SRRM2, SRRM5, SRRT, SRSF1, SRSF11, SSBP2, ST6GALNAC3, ST8SIA5, ST8SIA6, STARD4, STC2, STK4, STMN1, STOM, STOX2, STPG4, STX16, STX17, STX4, STXBP4, SUB1, SUCLG1, SUMO1, SVEP1, SYF2, SYMPK, SYNE1, SYNE2, SYNE3, SYNGAP1, SYNM, SYT7, TAF1, TAF13, TAGLN2, TAOK1, TAOK3, TAP1, TAP2, TAS2R30, TAS2R43, TATDN2, TBC1D3B, TBC1D3C, TBC1D3D, TBC1D3E, TBC1D3G, TBC1D3H, TBC1D3I, TBC1D3K, TBC1D3L, TBP, TCERG1, TCF4, TCHP, TCIM, TCN2, TCP1, TDRD3, TEC, TEDC1, TENM1, TES, TEX12, TF, TFPI, THBS1, THBS2, THBS4, THOC1, THOP1, THRB, TIE1, TIMM10, TIMM17A, TIMP2, TIMP4, TLDC2, TLE2, TLR3, TLR4, TM4SF1, TM4SF18, TM6SF1, TM9SF2, TM9SF3, TMBIM6, TMCO1, TMED10, TMEM135, TMEM14B, TMEM150C, TMEM165, TMEM170A, TMEM170B, TMEM216, TMEM33, TMEM50A, TMEM63B, TMEM71, TMEM88, TMPO, TMSB10, TMSB4X, TMT1A, TNFAIP3, TNFRSF10A, TNFSF10, TNN, TNNT1, TNNT3, TNRC6A, TNRC6B, TOMM7, TPRG1, TPST1, TRABD, TRAM1, TRANK1, TRAPPC9, TRIB1, TRIM44, TRIM52, TRIO, TRIOBP, TRIP10, TRIP11, TRMT1, TRMT112, TRPM2, TRPS1, TSG101, TSHZ2, TSHZ3, TSLIG3B, TSPAN13, TSPAN14, TSPAN4, TSPAN7, TSPEAR, TSPY1, TSPY10, TSPY2, TSPY3, TSPY4, TSPY8, TSPY9, TTC19, TTC7A, TTI2, TTLL11, TTLL5, TUBA1A, TUBB2A, TUBG2, TUT4, TUT7, TXLNA, TXLNG, TXN, TXNIP, TYW1, TYW1B, U2AF1, UAP1, UBA3, UBD, UBE2D3, UBE2L6, UBE2N, UBN1, UBN2, UBR7, UCKL1, UGT1A10, UHRF1, UIMC1, ULBP2, UNC79, UPF3A, UPF3B, USP17L2, USP17L20, USP54, USP8, UTP25, UTRN, UVSSA, VAMP3, VAMP7, VAV1, VCAN, VEGFA, VEGFC, VPS26A, VPS33A, VRK3, VSIG2, VTI1A, WARS1, WAS, WASHC1, WDR36, WDR48, WDR82, WNT9A, XRCC5, YES1, YIPF5, YLPM1, YME1L1, YTHDC1, YWHAB, ZBTB16, ZBTB17, ZBTB33, ZBTB34, ZBTB37, ZBTB43, ZC2HC1C, ZC3H12A, ZC3H13, ZC3H14, ZC3H6, ZCCHC7, ZCCHC8, ZDHHC11, ZFAND3, ZFAND6, ZFC3H1, ZFHX4, ZFP36L1, ZKSCAN1, ZMAT1, ZMYM5, ZMYND8, ZNF124, ZNF135, ZNF140, ZNF211, ZNF221, ZNF224, ZNF226, ZNF254, ZNF26, ZNF276, ZNF300, ZNF318, ZNF326, ZNF333, ZNF407, ZNF417, ZNF418, ZNF423, ZNF462, ZNF485, ZNF507, ZNF514, ZNF521, ZNF527, ZNF532, ZNF552, ZNF576, ZNF577, ZNF587, ZNF594, ZNF605, ZNF606, ZNF608, ZNF615, ZNF623, ZNF638, ZNF655, ZNF658, ZNF674, ZNF676, ZNF70, ZNF714, ZNF721, ZNF728, ZNF737, ZNF746, ZNF750, ZNF761, ZNF772, ZNF782, ZNF783, ZNF793, ZNF814, ZNF84, ZNF91, ZRSR2, ZSCAN26, ZSCAN9, ZWILCH

Column: pone.0209626.s004.xlsx-DProt-Unnamed_1
Genes (295): AAAS, ABHD10, ACAA1, ACAA2, ACADM, ACADVL, ACP1, ACSL1, ACTG1, ADIPOQ, AHCY, AHSG, AK1, AK3, AKR1A1, AKR7A2, ALAD, ALB, ALDH2, ALDOA, ANK3, ANXA1, ANXA11, ANXA5, ANXA6, ANXA7, APOL4, ARHGAP11A, ARHGDIA, ARPC4-TTLL3, ASMTL, ATAD1, ATP5F1A, ATP5F1B, ATP5F1D, ATP5MG, ATP5MJ, ATP5MK, ATP5PB, BAG3, BCS1L, BFSP1, BSG, C1QBP, CA2, CALM2, CAMK2D, CAP1, CAT, CAVIN1, CAVIN2, CCDC141, CCNB3, CCT3, CCT7, CD93, CES2, CHCHD3, CLIC4, COQ8A, COQ9, COX20, COX6B1, COX7A1, CPLANE1, CRAT, CRYAB, CRYM, CS, CTTN, CUL5, CYB5R1, CYC1, DBT, DCN, DCXR, DDAH2, DLAT, DLD, DNAJB4, DNAJC6, DPT, DPYSL2, DSTN, DUSP3, ECH1, EEF1B2, EEF2, EIF2B5, EIF4A2, EIF4H, ENO1, EPDR1, ERAP1, FAHD1, FECH, FLNA, FNDC3A, FNTA, FTH1, GATD3, GCSH, GLRX, GLRX5, GLUD1, GNB1, GNB2, GOT2, GPX4, GRIN2A, GRPEL1, GSN, GSTK1, GSTO1, H4C8, HAL, HNRNPA1L2, HNRNPA2B1, HNRNPA3, HNRNPAB, HNRNPDL, HNRNPH1, HNRNPK, HPX, HSD17B4, HSDL2, HSP90AB1, HSP90B1, HSPA5, HSPA8, HSPB7, HSPG2, IDH3A, ITGA6, IVD, JUP, KBTBD3, KNG1, LACTB, LAMB1, LAMC1, LAP3, LDHD, LGALS1, LGALS3BP, LRRC37B, LUM, MAP2, MCCC1, ME1, ME2, MEMO1, MLYCD, MMUT, MSN, MTX2, MUC19, MYL6, MYOM3, NACA, NAGK, NAXE, NDUFA11, NDUFA13, NDUFA3, NDUFAB1, NDUFB11, NDUFB5, NDUFS2, NID1, NIPSNAP1, NIPSNAP3A, NIPSNAP3B, NMT1, NUBPL, NUCLEOLIN, OBSCN, OLA1, OPA3, OR2C1, OTUB1, P4HTM, PAFAH1B1, PALMD, PARK7, PCBD2, PCBP1, PCCA, PCCB, PCMT1, PDHA1, PDHX, PDIA3, PEBP1, PFKM, PGAM1, PHB1, PHB2, PKD2, PKM, PLEC, PNKD, PPP4R4, PRDX3, PRKAR1A, PRKCSH, PSMA6, PSMA7, PSMB3, PSMB5, PSMB6, PSMC1, PSMC3, PTGDS, PTGES2, PTGR2, PTGR3, PTPN11, PYGM, QDPR, RAB5A, RACK1, RBBP7, RIDA, RNH1, RPL11, RPL13A, RPL14, RPL18, RPL27, RPL4, RPL7, RPL7A, RPLP0, RPLP2, RPS12, RPS19, RPS20, RPS24, RPS26, RPS27A, RPS3, RPS4X, RPS6, RXRA, S100A13, SCFD1, SDHA, SEC31A, SERPINB1, SET, SH3BGR, SIRT5, SLC25A12, SLC25A3, SLC25A4, SLMAP, SMTN, SPTAN1, SPTBN1, STOML2, STRBP, SUCLA2, SUCLG1, SUOX, SYNCRIP, TAGLN, TCF20, TF, TIMM13, TIMM44, TKT, TMLHE, TPM2, TST, TUBA1B, TUBA8, TUBB4B, TUBGCP3, TXN2, UBE2N, UBE2V1, UCHL3, UGP2, UQCRH, USF3, USP14, VAPA, VCP, VDAC1, VDAC3, VIM, WDR1, WIPI1, ZYG11A
